Paper: PMC10936774
Source: Rummagene, which extracts columns of genes from supplementary tables. Genes are given as human symbols even where the study used another organism, and not in the table's order.

Column: pone.0299385.s004.xlsx-Up-regulated_genes-Gene_Symbol
Genes (232): ABHD2, ADAMTS20, ADIPOR2, AFF1, AFF3, AGPAT2, AKAP6, AMOTL1, AMPD3, ANGPTL4, AP1AR, AQP9, ARHGAP12, ARHGEF18, ARID5A, ARTN, ASB2, ASB5, ATG14, ATOH8, ATP1B1, AUTS2, B4GALT5, BBS5, BCL2L10, BMAL1, BTC, CAPN6, CASP7, CBFB, CCDC137, CCDC141, CCDC3, CD164L2, CD80, CDK2AP1, CELF2, CEP85L, CFAP65, CLK3, CLOCK, CMSS1, COL1A1, CP, CPNE2, CPT1A, CRP, CSNK1E, CTSV, DAB2, DAPK1, DCBLD1, DDX24, DDX3X, DKK3, DTWD2, DYNLT1, ELOVL1, ETNPPL, EXOC6, EYA1, EZR, FAM135A, FAM13A, FAM181A, FAM20C, FBXL3, FBXO30, FGFR1, FMN1, FOXK2, FOXO1, FREM2, FXYD6, GCLC, GCLM, GCN1, GDNF, GFM2, GPNMB, HBP1, HCN2, HELQ, HEPH, HIC2, HOPX, HSPB8, IFI6, IFIT5, IGF2BP3, IL1RAP, ILKAP, INSR, IRF2, IRS4, JMY, JUND, KCNIP2, KCTD20, KIF11, KLF11, KLF5, KLHDC8B, KLHL24, KLHL30, KLHL34, KLHL8, LDLRAD4, LPIN1, LRCH2, LRRCC1, MAFA, MAFF, MAP1A, MAP4K4, MAPK8IP1, MATCAP1, MICAL2, MICAL3, MLH1, MMD, MNT, MPP1, MTPN, MX1, MXI1, MYC, NECAB3, NFATC1, NFIL3, NMI, NOL6, NPTXR, NRAP, NRN1L, OASL, P2RX5, PANK1, PATL2, PCMTD1, PDE10A, PDK4, PDZD2, PFKFB3, PGM5, PIK3R4, PLA2G15, PLAGL1, PM20D2, PNPLA2, PNRC1, POSTN, PPFIBP2, PPIC, PPL, PPP1R14C, PPRC1, PPTC7, PRKAA1, PRKAB1, PRNP, PRR5, PRSS23, PSME4, RAB20, RAB40B, RAI14, RAPGEF2, RB1CC1, RBPMS, RETREG1, RILP, RIMBP2, RIMOC1, RSAD2, SACS, SAMD8, SEMA7A, SEPTIN11, SESN1, SGMS2, SH3PXD2A, SLC16A9, SLC22A23, SLC23A2, SLC25A15, SLC25A33, SLC25A42, SLC26A5, SLC30A2, SLC38A7, SLC39A6, SLC43A2, SLC4A7, SLC8A3, SMAD1, SMARCD2, SORBS1, SPART, SPIRE2, SPSB1, ST8SIA2, STK32C, STX17, SUN2, TBC1D14, TCF12, TGIF1, TLE4, TMEM164, TMEM233, TMT1A, TMTC1, TNFRSF21, TNFRSF6B, TNIK, TRIM23, TRIM63, TSC22D1, TUBB6, UACA, UCP3, ULK1, UTP15, UTP20, VPS37B, WBP2, WDR36, YEATS2, YPEL1, ZNF365, ZSWIM5

Column: pone.0299385.s004.xlsx-Down-regulated_genes-Gene_Symbol
Genes (145): ABAT, ABCA5, ABCG1, ACTB, ADRA1A, AFDN, AGMO, AGR2, AKAIN1, AMPD1, APOLD1, ARHGAP18, ARX, ATP2A3, B3GNT5, BCAT1, BEGAIN, BHLHE40, CAMK1G, CARNS1, CCN1, CCSAP, CD24, CKMT2, CLSTN2, CRISPLD2, CTSC, CXCL12, CYSLTR1, DHCR24, DIP2C, DLL4, DUSP1, DUSP26, DUSP6, EAF2, EGFL7, EGR1, EPAS1, ESRRB, FAM204A, FAM219A, FAR2, FDPS, FHIP1A, FLRT2, FN3K, FOS, GALNT7, GCH1, GLS2, GRAMD1B, HERPUD1, HES4, HYAL3, IDH3A, IL15, ITGA9, JUN, KANK1, KBTBD13, KCNJ8, KCNQ5, KDR, KIFC1, LACTBL1, LAP3, LAT2, LIMS1, LMCD1, LPL, LSS, MCF2L, MCUB, METTL8, MMEL1, MOCOS, MT-CYB, MT-ND6, MYO1B, NECAB2, NOX1, NRDE2, NRGN, NUAK1, PACSIN1, PCCB, PCSK2, PDSS2, PEBP4, PER2, PER3, PEX2, PLA2G2A, PLCE1, PLPPR4, PNOC, POLR3K, PPP1R3C, PYURF, R3HDM4, RASL12, RHOB, RNF208, RXRA, SEC14L5, SEMA3F, SEMA6B, SH3KBP1, SLC16A6, SLC38A2, SLC38A4, SLC44A3, SLC4A1, SLC4A4, SLC7A11, SOST, SPON2, SPRY4, SPSB4, SQLE, ST6GAL1, ST8SIA5, STON2, TBX19, TBX21, TC2N, TMED5, TMEM62, TMEM63C, TNFRSF8, TOGARAM2, TPPP, TTC28, TTPA, UBASH3B, UBE2QL1, UBXN2B, VWA8, WDR54, WNK2, ZBTB25, ZBTB32, ZC2HC1A, ZP1

Column: pone.0299385.s005.xlsx-Up-regulated_proteins-Gene_Name
Genes (156): ACAA2, ACP1, ADH5, AGPAT2, AHSG, AKR1A1, ANXA1, ANXA2, ANXA5, ANXA6, AP2A2, APOH, APRT, ARF1, ARF4, ARHGAP1, ARHGAP17, ARPC5, ARPP19, ATP13A1, ATP1A1, ATP1B4, B3GNT2, C8B, CALR, CANX, CASQ2, CAVIN1, CAVIN4, CBFB, CBX1, CCDC134, CCT5, CDC42, CEP131, CLTA, CNP, COL1A2, COL28A1, COL5A1, COL5A2, COL6A1, COL6A3, CPNE5, CRP, CYB5A, DBI, DCN, DHTKD1, DPT, DYNC1LI1, EHD3, EIF4EBP1, FBLN5, FERMT2, FHL1, FKBP1B, FUS, GALK2, GANC, GGT5, GNA13, GSN, H2AZ1, HACD1, HBA1, HDHD2, HEXB, HHATL, HNRNPA1, HNRNPDL, HNRNPH2, HSBP1, HSP90B1, IGLL1, ILK, ISOC1, LAMA2, LAMB1, LAMC1, LSP1, LUM, MAP1LC3B2, MBP, MFAP5, MGMT, MSN, MTPN, NAMPT, NHLRC2, NID1, NID2, NUCKS1, NUDT15, OGN, P4HB, PACRGL, PACSIN3, PALLD, PDCD6, PDGFB, PGD, PLXDC1, POSTN, PPIA, PPIB, PRDX6, PRELP, PTGR3, PTPA, PURB, RAB14, RAB2A, RALA, RAP1B, RCC1, RDX, RHOA, RNPEP, RPL21, S100A10, S100A6, SEPTIN11, SEPTIN7, SERPIND1, SNF8, SNRPD3, SNX6, SNX9, SOD1, SPCS3, SPTBN1, SUMO1, TBCA, TMEM167A, TMEM182, TMEM38B, TMT1A, TPM3, TRAPPC6B, TTR, TUBB, TXN, TXNL1, UAP1, UBE2H, UFC1, UGGT2, USP24, VAT1, VCAN, VIM, VTN, WDR1, YKT6, YWHAH

Column: pone.0299385.s005.xlsx-Down-regulated_proteins-Gene_Name
Genes (249): ABCB8, ACADL, ACADSB, ACAT1, ACO1, ACO2, AFG3L2, AGL, AIFM1, AK3, ALDOC, AMPD1, ANO10, APEH, ASB14, ATP5F1B, ATP5F1D, ATP5MC3, ATP5ME, ATP5MF, ATP5MK, ATP5PB, ATP5PD, ATP5PF, ATRX, AUH, BBOX1, BRIX1, CAND2, CAPZA2, CARNS1, CCDC25, CCDC43, CDT1, CHCHD2, CHCHD3, CISD1, CKMT2, CLIC5, COPG2, COPS8, COQ5, COQ8B, COQ9, COX4I2, COX5A, COX5B, COX7B, COX7C, COXFA4, CPT2, CRAT, CS, CSDE1, CTBP1, CYCS, CYRIB, DBT, DCUN1D2, DHRS4, DLAT, DLD, DLST, DMAC2L, DNAAF10, DNAJA4, DNAJB4, DUSP26, ECH1, ECHDC2, ECI1, EMX1, ERI3, ETFDH, FAHD1, FAM162A, FH, FN3K, GAPDH, GCSH, GHITM, GLO1, GLS, GOT2, GPCPD1, GRPEL1, HADH, HIBADH, HIBCH, HK1, HMGCL, HSPA9, HSPB1, HSPD1, IDH3A, IDH3B, IMMT, ITGB1BP2, KGD4, KLHL15, KRT12, KRT15, KRT19, KRT4, KRT7, LACTB, LBX1, LETM1, LHPP, LONP1, LPP, LSM8, MAP2K6, MCU, MDH1, MDH2, ME1, ME3, MEMO1, MFN2, MICU2, MMP11, MRPS16, MT-ATP6, MT-CO2, MT-CYB, MT-ND1, MT-ND3, MT-ND5, MTX2, MYG1, MYO10, MYO18B, MYOM1, NDUFA1, NDUFA10, NDUFA12, NDUFA13, NDUFA2, NDUFA5, NDUFA6, NDUFA8, NDUFA9, NDUFAB1, NDUFAF2, NDUFB1, NDUFB10, NDUFB3, NDUFB4, NDUFB5, NDUFB6, NDUFB8, NDUFB9, NDUFC2, NDUFS1, NDUFS2, NDUFS3, NDUFS4, NDUFS6, NDUFS7, NDUFS8, NDUFV1, NDUFV2, NDUFV3, NEK9, NFS1, NIPSNAP2, NIT1, NIT2, NNT, NTPCR, OGDH, OPA1, OPA3, OSBP2, OXCT1, PANK4, PC, PCCA, PCCB, PDHA1, PDHB, PDHX, PDP1, PFDN2, PFKFB4, PHB1, PHKA1, PHKA2, PHKB, PHKG1, PKM, PLPP7, PMPCA, PRDX3, PRKAA2, PRKAB2, PYGB, RAD21, RMDN1, RNF123, RTN4IP1, SAMM50, SBDS, SCIN, SCO1, SCRN3, SDHA, SDHD, SDK1, SEMA7A, SH3BP5, SLC12A2, SLC25A11, SLC25A12, SLC25A3, SLC25A4, SOD2, SPAG1, SQSTM1, SRPRB, SSR1, ST13, STIM1, SUCLA2, SUCLG1, SUOX, TIMM13, TIMM8A, TMEM11, TMLHE, TNNC1, TOM1, TSN, TST, TXNDC5, UBE2F, UBR1, UBXN4, UGP2, UQCR10, UQCRB, UQCRC2, UQCRFS1, UQCRH, UQCRQ, VDAC1, VDAC2, WDHD1
